Paper: PMC10953390
Source: Rummagene, which extracts columns of genes from supplementary tables. Genes are given as human symbols even where the study used another organism, and not in the table's order.

Column: ART-75-1007.nxml-Table_2-Promoter_capture_Hi_C_interacting_genes
Genes (12): CXCR5, SDCBP, UBE2D3, ERBB2, CHD7, RPP14, IKZF3, PIK3R2, CSK, NFKB1, CREG1, RAB3A

Column: ART-75-1007.nxml-Table_2-Genes_in_strong_protein_protein_interaction
Genes (20): EDNRA, JAK1, IL2RA, JAK3, PPARG, AGTR1, IL6R, KEAP1, IL1R1, JAK2, HSPA8, PDGFRB, IMPDH1, IL23A, NR3C1, S1PR3, FLT4, IL12B, ADRA1B, TUBB4B

Column: ART-75-1007-s004.docx-5-Gene
Genes (61): FGFBP2, CD74, CD36, KDM5D, MS4A1, ITGAX, YIPF4, ITGAM, GSE1, VAV3, PLXNB2, C1orf21, LGR6, ADAM28, GNB4, ZNF208, SNTB1, FBLN5, RAB31, YBX3, VPS9D1, DDX3Y, CALR, B3GAT1, LRRN3, BEX3, RPS4Y1, TP53INP2, UTY, NUAK2, GFOD1, CDC42BPB, IL7R, FCRL3, GNLY, GPR15, NBPF15, VCAN, ZNF419, C12orf75, ASF1A, USP9Y, TMEM119, MOSPD2, COL5A3, HLA-DPB1, GZMH, TP53INP1, FADS2, PIK3AP1, ZMIZ1, IL6R, NECTIN2, TRPS1, FCRL6, FGR, GPR55, ZEB2, ADGRG1, TMEM184C, DUSP6

Column: ART-75-1007-s004.docx-6-Genes
Genes (62): CHAMP1, PID1, CDKN2D, EHHADH, MFHAS1, GPR174, LGALS1, ZNF132, CMTM6, NUAK2, ZNF577, ACCS, STX11, ZNF160, TMEM86A, CLU, GBP2, BBS2, STAG3, RSL24D1, RHPN1, USP9Y, ZNF552, POLH, CYP4F22, FKBP1C, DBR1, RNF149, ZNF2, CTTNBP2, FPR3, CAD, SLAMF7, SIRAL1, DDX3Y, SUOX, MSH6, FXR2, SEMA6B, MRC1, TIGD2, KDM5D, UBALD2, APOL1, CLEC10A, RAP1B, SMURF1, TBCC, CSRNP2, ZNF793, ZNF737, KLF10, UTY, RAB5IF, RBM12B, GADD45B, AHRR, TMEM79, ZNF613, BRD8, ZC3H13, RPS4Y1

Column: ART-75-1007-s004.docx-10-Gene
Genes (46): RAB3A, RPP14, TMEM175, GAK, ULK3, IFT46, INPP1, SLC9B1, IRF8, MPI, IKZF3, TMEM39A, NABP1, UPK2, ASPH, ARCN1, POGLUT1, FAM219B, DDX6, SCAMP2, BDH2, CREG1, CLK3, HIBCH, TSSC4, CHD7, NFKB1, STAT4, MFSD6, CISD2, CXCR5, FGFRL1, IFT80, KCTD6, NEMP2, UBE2D3, CSK, SLC39A8, ERBB2, SMC4, PSMD3, PRMT2IP, COX5A, SDCBP, CD247, PIK3R2

Column: ART-75-1007-s004.docx-11-2
Genes (34): SLC39A8, CLK3, PRMT2IP, CHD7, ULK3, NEMP2, CD247, FAM219B, MFSD6, STAT4, RAB3A, PSMD3, PIK3R2, MPI, SDCBP, COX5A, UPK2, ASPH, NABP1, DDX6, IKZF3, IRF8, CXCR5, BDH2, RPP14, ERBB2, CSK, NFKB1, FGFRL1, CREG1, SCAMP2, KCTD6, SLC9B1, TSSC4

Column: ART-75-1007-s003.csv--gene_id
Genes (60): COA6, TRAF3IP3, RPL7, TRMT6, LCE3A, H2BC6, UTP25, BRD7, AXDND1, C4orf33, OXLD1, MTPN, GATM, FOXN2, DHX29, CYB5B, CDKN1B, H3C8, BLOC1S6, MKKS, TOR3A, ABCG1, SELENOK, CCDC137, H3C7, PCNA, H2BC10, SCLT1, H2BC9, SLX4IP, RDH10, ACTR8, AFG2B, C1orf74, H2BC7, MCM8, OR4K1, ST8SIA4, KDM3A, PPM1A, PURB, H4C7, CYTIP, H3C4, MTREX, RAB28, BCL7A, ZFAND2B, TMEM230, CDS2, AMD1, LCE3D, TAF2, B4GALT3, SIDT1, EID2, USP16, IRF6, H2AC7, SCFD2

Column: ART-75-1007-s003.csv--gene_name
Genes (57): RPL7, RAB28, ABCG1, H3C4, CDS2, EID2, TOR3A, ACTR8, SCFD2, TRMT6, OXLD1, GATM, H3C7, B4GALT3, H4C7, SLX4IP, CYB5B, PPM1A, PURB, USP16, CCDC137, C1orf74, MTREX, H2AC7, RDH10, CYTIP, IRF6, AFG2B, OR4K1, FOXN2, SELENOK, H3C8, CDKN1B, H2BC9, BLOC1S6, SIDT1, TRAF3IP3, AXDND1, ZFAND2B, UTP25, MKKS, BRD7, PCNA, AMD1, DHX29, MTPN, TAF2, SCLT1, C4orf33, ST8SIA4, LCE3D, BCL7A, MCM8, COA6, LCE3A, KDM3A, TMEM230

Column: ART-75-1007-s001.csv--gene_id
Genes (57): CLEC4D, UBN1, OR4K1, KCNJ13, PDCD1LG2, DPP10, GPX3, GIGYF2, LTAP1, C7orf57, H3C4, H3C8, BDH2, LCE3A, H2BC10, CLEC6A, TRDMT1, DECR1, UBAP2L, CDS2, HLA-DQB1, H3C7, TNIP1, PLD3, HEXIM2, ZNF524, H4C7, RAB44, PCNA, LCE3D, SELENOK, OR6C75, H2BC9, PAICS, POLR3GL, TOR3A, DMBT1, PPAT, C4orf33, GLYR1, FOXN2, GADD45G, ABCG1, ANKRD34A, IGFBP3, SCLT1, MTPN, FIZ1, NELFCD, PDIA6, H2BC6, C1orf74, CCL1, FCER2, TIFA, PGM2, KDM3A

Column: ART-75-1007-s001.csv--gene_name
Genes (55): LCE3D, C4orf33, LCE3A, FOXN2, SELENOK, HEXIM2, H3C4, RAB44, ANKRD34A, DECR1, PAICS, C7orf57, FIZ1, CCL1, CDS2, KCNJ13, C1orf74, H3C8, GIGYF2, TOR3A, UBAP2L, POLR3GL, GPX3, NELFCD, GADD45G, OR4K1, KDM3A, PPAT, DMBT1, FCER2, ABCG1, PDCD1LG2, H4C7, PDIA6, TIFA, PGM2, MTPN, OR6C75, CLEC6A, PLD3, CLEC4D, ZNF524, UBN1, BDH2, LTAP1, TNIP1, GLYR1, HLA-DQB1, PCNA, SCLT1, TRDMT1, IGFBP3, DPP10, H3C7, H2BC9

Column: ART-75-1007-s002.xlsx-eQTLs-Loci_name
Genes (11): DDX6, DGKQ, CSK, IL12RB2, CD247, IRF8, STAT4, TNIP1, NFKB1, NAB1, IL12A

Column: ART-75-1007-s002.xlsx-eQTLs-TREG_NAIVE
Genes (5): TMEM80, DGKQ, MANBA, PXK, CD247
